Paper: PMC7780051
Source: Rummagene, which extracts columns of genes from supplementary tables. Genes are given as human symbols even where the study used another organism, and not in the table's order.

Column: CAS-112-454-s002.xlsx-Table_S5-Table_S5_Summary_of_variants_from_matched_white_blood_cell_sequencing_with_therapeutic_relevance
Caption: recurrent disease. The timing of blood collection for all patients is presented in Table **S1**  Table S1‐S12  Click here for additional data file
Genes (11): EGFR, FBXW7, IDH1, IDH2, PTEN, NRAS, TP53, GNAS, KRAS, MAP2K1, KIT

Column: CAS-112-454-s002.xlsx-Table_S6-Unnamed_5
Caption: recurrent disease. The timing of blood collection for all patients is presented in Table **S1**  Table S1‐S12  Click here for additional data file
Genes (19): EGFR, GNAS, ALK, FBXW7, FGFR3, IDH1, SMAD4, AKT1, APC, KRAS, IDH2, BRAF, PDGFRA, MAP2K1, PTEN, MET, PIK3CA, TP53, MTOR

Column: CAS-112-454-s002.xlsx-Table_S9-Unnamed_4
Caption: recurrent disease. The timing of blood collection for all patients is presented in Table **S1**  Table S1‐S12  Click here for additional data file
Genes (17): SMAD4, FBXW7, FGFR3, PIK3CA, MTOR, MET, PTEN, TP53, APC, BRAF, GNAS, EGFR, AKT1, MAP2K1, ALK, PDGFRA, KRAS

Column: CAS-112-454-s002.xlsx-Table_S10-Unnamed_2; CAS-112-454-s002.xlsx-Table_S11-Unnamed_2
Caption: recurrent disease. The timing of blood collection for all patients is presented in Table **S1**  Table S1‐S12  Click here for additional data file
Genes (5): FGFR2, MET, FGFR1, MYC, CCND1

Column: CAS-112-454-s002.xlsx-Table_S11-Unnamed_4
Caption: recurrent disease. The timing of blood collection for all patients is presented in Table **S1**  Table S1‐S12  Click here for additional data file
Genes (11): PIK3CA, AKT1, EGFR, ALK, FGFR3, APC, TP53, BRAF, GNAS, KRAS, MET
